Paper: PMC5828699
Source: Rummagene, which extracts columns of genes from supplementary tables. Genes are given as human symbols even where the study used another organism, and not in the table's order.

Column: v1.xml-Table_4A-Post_CD19_Up-Regulation_Model_Unconstrained_Model
Genes (9): CD81, CD38, NRP1, CD22, CD33, CD44, PTPRC, CD34, ANPEP

Column: v1.xml-Table_4B-Post_CD19_Up-Regulation_Model_Constrained_Version
Genes (5): CD34, CD44, CD81, CD22, PTPRC

Column: v1.xml-Table_5A-Progenitor_Cell_Model_Unconstrained_Model
Genes (7): MME, CD34, CD22, CD44, CD38, CD81, CD9

Column: v1.xml-Table_5B-Progenitor_Cell_Model_Constrained_Version
Genes (5): CD22, CD19, CD44, CD9, CD81
